Source: Rummagene, which extracts columns of genes from supplementary tables. Genes are given as human symbols even where the study used another organism, and not in the table's order.

Genes (11): OR52E4, OR52N4, OR52J3, OR52N5, OR52E5, OR52A5, OR52N2, OR52L1, OR52D1, OR52E8, OR52E2
Column: 41467_2023_43983_MOESM4_ESM.xlsx-Fig_S15a-Supplementary_Figure_15a
Caption: Source Data

Paper: PMC10703812
